Source: Rummagene, which extracts columns of genes from supplementary tables. Genes are given as human symbols even where the study used another organism, and not in the table's order.

Genes (244): ALOX5AP WDFY4 LTA4H CCR1 ATF3 MEPE PIP4K2A ARHGEF2 ERAP2 FTH1 RHOH EHD4 ERGIC1 MYO18A TMEM140 FNBP1 LCMT1 ACSL1 NOTCH1 DUSP10 FOSL2 SLC18A1 DTX4 ZNF703 GNA12 RAB20 RAB8B RCSD1 SLC16A10 FGR FEM1C RBL1 PARP8 RUNX1 LIMS1 BICRA PHF20 H6PD DHRS3 EHD1 UCP3 TNFRSF1B DUSP6 ITGB5 RBMS2 NR1H3 ESRRA GSAP TMCC3 NMUR1 MYH9 THEMIS2 LRRFIP1 QTMAN POLR1A TNPO3 UMODL1 FGD2 GPX4 FOXN3 CD93 ECH1 NCEH1 ANKDD1A TRIM25 RGS1 RASAL2 FABP5 ELK3 PRKCH LCP1 ATP8B4 HADHB TANK DUSP3 AIG1 ARHGAP22 AGPAT4 PLIN2 PTK2B RARA NLRP3 APBB1IP NRROS MTMR7 NFIL3 CDC50B MAN1C1 SORT1 LPL TM9SF4 CD9 POR MAP3K5 ELOVL5 SNX27 WDR26 IER5 ITPKB ARHGAP25 DNTTIP2 BCAR3 AGO2 PLEKHO2 ATP13A3 IKZF1 SLC7A8 QPRT NCOR2 AOAH CEBPB IFNAR2 RAPGEF1 RASSF5 ROCK2 FNDC3B PHLDA1 TBL1XR1 CPT1A LIPA FOS ARL8B PPP1R15B VCL CTTNBP2NL PSD3 LONRF3 ANGPTL4 CD300A DNAJC5B FAM20C ABHD12 PIAS1 TLE3 GPA33 KIAA1755 RND3 KLHL3 PECAM1 CXCR4 NENF DGKZ WDFY3 ELMO2 PLA2G15 UBC PSAP NOCT ABCG1 PKD1L1 CDK19 LHFPL2 ZFAND2A ACER3 BCL2 FABP4 IKBKE KIF21B FAM227B TMED10 SCARB2 SDC3 SDCCAG8 PFKFB4 TMEM215 SLC4A1AP IQSEC1 GALNT16 NAV1 CREG2 PTP4A2 SLC25A20 NLRC4 TMEM170B TTC39B ABR LIPC JDP2 ST3GAL1 AMPD3 PREX1 LGALS3 MYO1F SLC38A12 CORO2A CHRNA9 SLC37A2 TM4SF20 KIAA0232 EVL SLAMF9 CARD10 DHRS9 VWF KLF7 TMEM164 HMOX1 RPRD2 SLC9A1 RAP1GAP2 TGM2 SOWAHC SOCS6 HMGA1 ADAMTSL4 MAP3K20 ST6GALNAC2 HECTD1 CD180 CD5L HNRNPA3 STON2 KRT80 MFHAS1 TOP1 PLTP PPARG SLC39A11 TLR4 C5AR1 NEK6 MAP3K8 LMO2 SPAG9 EPB41L1 SLC17A5 TNFAIP3 CD6 STK10 TGFBR2 TAF1B CMKLR1 CAPZB CLMP LCP2 TNS3 GRK3 NDST1 USP25 MTSS1 LRP1 ZMYND8 SLC8A1 AMZ2
Column: pone.0048102.s009.xlsx-Shared_targets-Symbol
Caption: (i.e. genes adjacent only to loci that are species-specific binding sites) (Fig. 3A and **Table S4**)  Conserved targets genes. PPARG/RXR bound target genes in human macrophages (Table3) were compared to PPARG target genes in murine macrophages. Mouse PPARG binding sites from Lefterova et al. were used to identify putative target genes in mouse. Indirectly conserved and conserved PPARG/RXR target genes are listed. Genes with at least one PPARg binding sites within 100 kb of their TSS were considered target genes.(XLSX)  Click here for additional data file

Genes (215): VLDLR C3AR1 ME3 AQP9 UCK2 GALNT16 FGD4 LONRF3 ACAD11 MEI1 BPI NEU1 SESN1 NPTX1 MAP3K8 LY9 NUDT3 PDGFRL PDK4 TMEFF2 CD1C FFAR2 MYADM PHLDA3 CDC42EP4 CAPN3 TPM1 FAM89A SLC2A3 PDXK TMEM45A AGMAT ATF3 PLS1 CNR1 KLRC1 LRATD2 RPS6KA2 GPR88 MCEMP1 LFNG BTG2 IDS CENPV BASP1 PODXL ACAA2 GIMAP6 NRSN1 AGRP AQP8 SPSB1 RAD51C LOXL4 ABCG1 GPAT3 GPC4 FRMD4A GAS6 ACTL7B GFRA2 ST3GAL5 PLAC8 PVALB TRAF3IP2 ENAH PFKP DND1 ADAM15 NR1H3 BCL2L12 TLR5 MTUS1 SIT1 GHRL DPYSL3 DNAJC5B RCAN1 PMP22 TSC22D3 THBS2 NFATC1 GPR35 POU3F1 KIF25 ENTPD1 MGST2 CLIC6 BIN1 IMPA2 CCR1 ARHGAP22 TBC1D2 DHRS3 FHOD3 INPP5A ACSL5 FZD2 EXO1 CEBPB LILRB4 ALDH1A2 SMCO4 BCAR3 CITED2 PCOLCE2 AKR1C2 ST14 WNT5B COL15A1 MMP19 KCNE1 PEX19 FIG4 STIM1 DOK2 ACP3 AKR1C3 FABP9 ABCC3 NPAS1 SLC1A7 SLCO2B1 PGF CORO2A CD36 NDRG2 CAB39L CX3CR1 ADCY1 RARA PACSIN3 CSTB OSCAR GIMAP8 ANGPTL4 PDE9A DDIT4 MAPK13 SHANK3 KIF2A XIRP1 TPD52L1 BLVRB PLTP STMN1 ICAM2 NMUR1 PLIN2 GCOM1 GPX4 ABLIM3 GPR18 FABP4 SCARB2 RBP7 RND3 TNFRSF21 GPR183 ADAM19 GABARAPL1 GPA33 LPCAT3 TLR4 STK38L ACTG2 WIPI1 PCED1B ECH1 IGSF6 ACSL1 STING1 FGR CUX2 TLR7 ASPHD2 CAV1 KCNK13 PAICS KLF11 SLC25A20 MGST1 CXADR GPR34 DACT1 TSPAN12 PDE1B TGFB3 CUL3 IRAG2 PPP1R14C EXT1 RDH10 CEMIP COL4A1 SDC4 DHRS9 KLF4 TET1 PROCR ECHDC3 OLIG2 SUSD3 DYSF DEFB1 ABHD4 POLB ADGRE2 ITPR3 SH3BGRL2 DGAT2 TENT5C CKB FHL1 PLAAT3
Column: pone.0048102.s010.xlsx-Expression_data_THP-1-Symbol
Caption: overrepresentation of direct PPARG targets among RSG induced genes in general (Fig. 4A and **Table S5**)  Rosiglitazone responsive genes in THP-1 cells. Genes identified as RSG responsive in a time course experiment in PMA-differentiated THP-1 cells. Listed are Symbols, Illumina Probe IDs and fold change of RSG treated samples compared to vehicle (DMSO) treated samples for each time point. Fold change is shown as the log2 ratio. Listed genes show a fold change >1.5 for at least one time point.(XLSX)  Click here for additional data file

Genes (158): BPNT1 ATL1 TBL2 RAB11FIP4 GALNT16 SAMHD1 SPOCD1 SMCO4 LRATD2 RHOF DHRS3 PODXL C1orf162 EPB41L1 FABP5 CD300A MAP4K3 TRIM14 ANGPTL4 MAFF ADCY1 MAST4 SLC1A7 DNAJC5B MAP3K8 PNPLA3 ACADVL PRAM1 LPAR1 NOCT CAT FAM89A IFNLR1 MGLL DENND2D FOS PLAAT3 PLIN2 BCAR3 TNFAIP3 CD1D CDC42EP4 DCSTAMP GRK3 COL6A2 ABCC3 LRPAP1 AGRP SEL1L CD82 GPA33 CRABP2 RND3 FAR2 SLC25A20 SPN ERGIC1 ITGAE ME3 ATP9B TSPAN12 NMUR1 SCARB2 PCTP ST14 CCDC186 DUSP10 TRAF1 DDO ECH1 ERMP1 EHF DPYSL3 TTC39B DGAT2 ABCG2 PCOLCE2 MMP19 MEGF9 RSPH3 RAB42 ACSL1 AIG1 SOWAHC FABP4 BLVRB POR PNPLA1 DTX4 PHLDA1 LBR PDE9A TLR4 ITGAL ABHD5 LONRF3 PHLDA3 COL4A1 ATF3 TPD52L1 THEMIS2 NLRC4 ABCG1 C3 TRIM35 SLC8A1 PTPN1 CDC42EP3 GPR65 CD52 ETFDH RAB20 STMN1 IFNAR2 APOE MOGAT1 SLCO2B1 SHANK3 PLA2G15 TLE3 AKR1C2 CORO2A APOC1 PCCA ADRB2 MTCL2 TMEM131L FAM13A PEX19 PDK4 SLAMF9 FAM20C BCL2 DAG1 AQP9 TGM2 KCNK13 FCMR GCN1 PLTP NR1H3 SP1 COLEC12 TMEM91 PGF PSD3 FGR CD300LB IKZF1 RARA ALG9 OPN3 MMD CPT1A GGA2 TBC1D8 PRKCH SIPA1L2
Column: pone.0048102.s011.xlsx-Regulation_conservation-Symbol
Caption: which 31 were shared indirectly and 23 were directly shared targets (Fig. 4B and **Table S6**)  Degrees of conservation for PPARG target genes correlates with RSG responsiveness. Putative PPARG targets were grouped by PPARG binding in human and mouse (human-specific, indirectly shared and directly shared) and assessed for RSG responsiveness. In addition we used a set RSG responsive gene identified in human dendritic cells (Szatmari et al., 2007) to increase the sensitivity. A total of 481 RSG responsive genes in myeloid cells were compared to PPARG.(XLSX)  Click here for additional data file

Paper: PMC3485280
